Paper: PMC3105347
Gene lists read by software from the paper's tables and supplementary files (Rummagene). Names were converted to human gene symbols, whatever the organism studied; row order is not kept.

Column: v1.xml-Table_1-Gene
Genes (33): ALOX5AP, C1QA, C1QB, C1R, CASP1, CD53, CSF1, CSF1R, CXCL16, FCER1G, FCGR2B, FYB1, IL10RA, IRF8, ITGA6, LCP2, LTA4H, LYN, MKNK1, NFKB1, NFKBIA, PDE1A, PPP3CA, PTPN2, PTPRC, RAC2, RGS1, RHOH, SYK, TAP1, TGFBR2, TNFRSF1A, VCAM1

Column: v1.xml-Table_2-Gene
Genes (35): AGTR1, BACE1, BCL2, C1QBP, CCND1, CDKN1C, COL15A1, COL4A2, CYP1B1, DNMT3A, DNMT3B, E2F3, EFNA3, EZH2, GRIA2, HAND2, HOXA5, HOXD10, KCNJ2, LAMC1, LIN28A, MCL1, MEOX2, MTPN, NFIA, PDCD4, RB1, TAC1, TERT, TP53INP1, TPPP3, USP1, UTRN, ZBTB10, ZEB2

Column: v1.xml-Table_5-Gene
Genes (21): C1QB, C1R, CSF1, CSF1R, CXCL16, FCGR2B, FYB1, IL10RA, IRF8, ITGA6, LCP2, LYN, MKNK1, PDE1A, PTPRC, RGS1, RHOH, TAP1, TGFBR2, TNFRSF1A, VCAM1
